Paper: PMC13743801
Source: Rummagene, which extracts columns of genes from supplementary tables. Genes are given as human symbols even where the study used another organism, and not in the table's order.

Column: JONM-2026-9316513-s001.docx-1-Item
Genes (37): NSL1, IL9, IL16, TXLNA, IL25, IL5, IL21, FBXO8, IL20, AWAT2, OSTC, IL1A, IL4, IL17A, IL22, IL7, IL10, ENY2, IL6, CXCL8, MAPK8IP2, IL11, IL13, IL26, IL24, DGAT2L6, IL3, SDHAF3, IL2, IL15, IL27, IFNL1, IL19, HMCES, NUCKS1, MAPK8IP1, IL18
